Paper: PMC13736850
Gene lists read by software from the paper's tables and supplementary files (Rummagene). Names were converted to human gene symbols, whatever the organism studied; row order is not kept.

Column: v1.xml-Table_3-Regulators
Genes (14): FUNDC1, TMBIM6, SIRT3, TMBIM1, IGFBP7, SIRT1, PINK1, STAT1, PHB1, RUNX1, HDAC3, APPL1, DUSP1, PGAM5
